Paper: PMC3628953
Source: Rummagene, which extracts columns of genes from supplementary tables. Genes are given as human symbols even where the study used another organism, and not in the table's order.

Column: v1.xml-Table_8-Unnamed_0
Genes (7): RNF11, BDNF, GSS, BCL2, SOD1, TH, PTPRC
